Paper: PMC5495776
Gene lists read by software from the paper's tables and supplementary files (Rummagene). Names were converted to human gene symbols, whatever the organism studied; row order is not kept.

Column: 41523_2017_28_MOESM1_ESM.docx-0-ABL1
Caption: results of coverage numbers, allele frequency, and tumor cellularity are available in Supplementary Table **1**  Supplementary Method
Genes (10): AKT1, ALK, AR, BRAF, BTK, CBL, CDK4, CHEK2, CSF1R, KNSTRN

Column: 41523_2017_28_MOESM1_ESM.docx-0-CTNNB1
Caption: results of coverage numbers, allele frequency, and tumor cellularity are available in Supplementary Table **1**  Supplementary Method
Genes (10): DNMT3A, EGFR, ERBB2, ERBB3, ERBB4, ESR1, EZH2, FGFR2, FGFR3, FLT3

Column: 41523_2017_28_MOESM1_ESM.docx-0-FOXL2
Caption: results of coverage numbers, allele frequency, and tumor cellularity are available in Supplementary Table **1**  Supplementary Method
Genes (10): GATA2, GNA11, GNAQ, GNAS, HRAS, IDH1, IDH2, IFITM1, IFITM3, JAK1

Column: 41523_2017_28_MOESM1_ESM.docx-0-JAK2
Caption: results of coverage numbers, allele frequency, and tumor cellularity are available in Supplementary Table **1**  Supplementary Method
Genes (10): JAK3, KDR, KIT, KRAS, MAGOH, MAP2K1, MAPK1, MAX, MED12, MET

Column: 41523_2017_28_MOESM1_ESM.docx-0-MPL
Caption: results of coverage numbers, allele frequency, and tumor cellularity are available in Supplementary Table **1**  Supplementary Method
Genes (10): MTOR, MYD88, NFE2L2, NRAS, PAX5, PDGFRA, PIK3CA, PPP2R1A, PTPN11, RAC1

Column: 41523_2017_28_MOESM1_ESM.docx-0-RAF1
Caption: results of coverage numbers, allele frequency, and tumor cellularity are available in Supplementary Table **1**  Supplementary Method
Genes (10): RET, RHEB, RHOA, SF3B1, SMO, SPOP, SRC, STAT3, U2AF1, XPO1

Column: 41523_2017_28_MOESM1_ESM.docx-1-ACVRL1
Caption: results of coverage numbers, allele frequency, and tumor cellularity are available in Supplementary Table **1**  Supplementary Method
Genes (7): AKT1, APEX1, AR, BCL2L1, BCL9, BIRC2, BIRC3

Column: 41523_2017_28_MOESM1_ESM.docx-1-CCND1
Caption: results of coverage numbers, allele frequency, and tumor cellularity are available in Supplementary Table **1**  Supplementary Method
Genes (7): CCNE1, CD274, CD44, CDK4, CDK6, CSNK2A1, EGFR

Column: 41523_2017_28_MOESM1_ESM.docx-1-ERBB2
Caption: results of coverage numbers, allele frequency, and tumor cellularity are available in Supplementary Table **1**  Supplementary Method
Genes (7): FGFR1, FGFR2, FGFR3, FLT3, GAS6, IGF1R, IL6

Column: 41523_2017_28_MOESM1_ESM.docx-1-KIT
Caption: results of coverage numbers, allele frequency, and tumor cellularity are available in Supplementary Table **1**  Supplementary Method
Genes (7): KRAS, MCL1, MDM2, MDM4, MET, MYC, MYCL

Column: 41523_2017_28_MOESM1_ESM.docx-1-MYCN
Caption: results of coverage numbers, allele frequency, and tumor cellularity are available in Supplementary Table **1**  Supplementary Method
Genes (7): NKX2-1, PDGFRA, PIK3CA, PNP, PPARG, RPS6KB1, SOX2

Column: 41523_2017_28_MOESM3_ESM.xlsx-Sheet1-Gene
Caption: preparation. DNA samples were amplified using a highly-multiplexed polymerase chain reaction (PCR) that amplifies **1**  Supplementary Table
Genes (21): AKT1, APC, BIRC2, BRAF, CD44, CDK4, CDKN2A, ERBB4, FGFR1, FGFR3, GATA3, NF1, NOTCH1, PIK3CA, PIK3R1, PTCH1, PTEN, RB1, SMARCB1, TP53, TSC2
